Paper: PMC8578396
Gene lists read by software from the paper's tables and supplementary files (Rummagene). Names were converted to human gene symbols, whatever the organism studied; row order is not kept.

Column: 41598_2021_1280_MOESM17_ESM.docx-0-Target_Genes
Caption: Seventeen TFs were identified as significant by at least two software (Table 5; Table **S6**)  Supplementary Table S6
Genes (7): CCL2, CD14, CSF2, CXCL8, IL10, IL4, IL6

Column: 41598_2021_Article_1280.nxml--Candidate_gene
Caption: Seventeen TFs were identified as significant by at least two software (Table **5**)  List of transcription factors predicted by AnimalTFDB and GeneXplain, their genomic location and strandsBCL6CREB1FOXA2FOXM1JUNGATA1HSF1IRF1SP1SP2SMAD1TBPTCF12ZNF143ZNF274ZNF384ZNF92
Genes (14): CCL2, CD14, CD4, CD86, CSF2, CXCL8, ICAM1, IL10, IL18, IL4, IL6, MYD88, TLR2, TLR4

Column: 41598_2021_Article_1280.nxml--COMMON_TFs_from_the_TWO_database
Genes (17): BCL6, CREB1, FOXA2, FOXM1, GATA1, HSF1, IRF1, JUN, SMAD1, SP1, SP2, TBP, TCF12, ZNF143, ZNF274, ZNF384, ZNF92
